Gene lists read by software from the paper's tables and supplementary files (Rummagene). Names were converted to human gene symbols, whatever the organism studied; row order is not kept.

Genes (37): DLX3, EBF1, ERG, ETS1, GATA3, HOXA11, HOXD12, JUND, MEF2A, NF1, NKX6-1, PAX5, PAX7, PAX8, RFX1, SCRT1, SIX4, SMAD2, SMAD3, SMAD4, SOX10, SOX15, SOX17, SOX2, SOX3, SOX4, SOX6, SOX9, SPIB, TBP, TP53, WT1, ZBTB18, ZFP3, ZNF263, ZNF264, ZNF692
Column: media-2.xlsx-Table_S4-Unnamed_1

Genes (46): AAGAB, ABO, AHI1, AKAP13, ANKRD44, BAG6, BLTP1, CD247, CD52, CHCHD6, CLEC7A, DDX5, DEPTOR, DSP, FADS1, FAM13A, FCGRT, FES, GNPDA1, HLA-DRB1, HMGN1, IFI27L1, IQGAP1, IRF5, JAML, KANSL1, KIAA0040, MAD1L1, MUC16, MUC5B, MYO9B, NEK6, NFKB1, PEX14, POLR3H, RERE, RTEL1, SCGB1A1, SH3BGRL3, SMIM7, SPTBN1, STN1, TNPO3, TRIM47, UBXN11, ZC2HC1A
Column: media-2.xlsx-Table_S6-Unnamed_10; media-2.xlsx-Table_S6-Unnamed_11

Paper: PMC10055257
